Paper: PMC4509650
Gene lists read by software from the paper's tables and supplementary files (Rummagene). Names were converted to human gene symbols, whatever the organism studied; row order is not kept.

Column: pone.0133627.s005.xlsx-2_to_1_v2_Final-Training
Caption: were age-associated (Fig 5A). 2128 genes were down-regulated and 2286 were up-regulated with age (**S2 Table**)  List of all significantly age-associated genes in stimulated/unstimulated PBMC.(XLSX)  Click here for additional data file
Genes (2279): JMJD1C, KRTAP9-4, GPR174, PDSS1, ABCA4, BCR, AP5Z1, ALG1, NPTX2, SMG8, ESYT3, PLEKHH2, UBTD2, ZNF687, RAD9A, IL12B, PCDHB6, EVI5L, KIF26A, ZNF446, REEP3, WNT6, TMEM140, KIZ, IL1R1, GSTM2, SLC37A1, PCID2, ENPEP, TANC1, IFIT3, KLKB1, KLHL15, MTERF2, SPEM2, MYNN, FRMD8, SEMA7A, ALDH3A2, MAFA, ABCA13, PSPC1, ATF7IP2, TSPAN32, NUDT6, IL6, RPS18, FAM47A, COPE, GTF2IRD1, ORMDL2, CDCA3, OGFOD1, CD5L, TDRD6, AQP2, GABRA5, ITGAE, CD19, RAB40C, TANK, NR6A1, YAP1, AVP, COL4A6, CYP2D6, FGF16, OR8K3, SLC35E4, NPR3, IFNL3, EPHA2, SAMD9, MRPS7, VGF, GREB1, MAMDC4, CYP2J2, GPR158, SCD, SLC6A6, SPATA2L, LUZP2, BCAM, CFAP52, SIGLEC15, RASA1, NKX2-2, DYNLT1, SCAF4, IL17RB, IGHMBP2, CEP57L1, HTR3E, PDIA3, SLPI, ZNF225, TERB2, PRPSAP2, ANKH, RFX6, PROK2, SLC5A11, GPC5, BYSL, HUNK, RHPN1, PKD2, ETNPPL, NDOR1, CRYZL1, KRT12, LMTK3, IRAK4, SOCS1, TYR, ANKS1B, OR3A1, CDKN2C, TSLIG3B, CETN3, CRAT, ZSWIM1, ATF7, SOX21, U2AF2, KCTD17, SERINC1, MPV17L, WDHD1, CASQ2, TRADD, RUSC2, PPFIA3, TREML1, ZNF676, RNF213, UNC93B1, IGF2R, FAM131C, ESRRA, LIN9, CKMT2, KCNG3, SHROOM2, SWT1, C20orf96, AHDC1, PRKD2, EIF1B, ROBO3, EEFSEC, DRD2, HOXC11, ISYNA1, ATPAF2, EIF2S1, TAAR1, ZNF276, ZBTB49, PLSCR1, RTP4, KY, ADGRE1, RAB12, RBMY1A1, MYEOV, VAV2, RASL12, MEIS1, GTPBP8, RBM24, IGSF8, DLK2, FGG, TP53AIP1, SLC44A1, CCDC32, SERPINB8, RHEBL1, BLTP2, KRT1, CNTN5, SST, AGTR2, DNTT, CIBAR2, STAP2, FAM91A1, INKA2, TP53TG5, BCO2, SLC7A10, TEX30, MMS22L, PYGL, NACC1, FBXO39, MAGEB3, PRRC2A, CEACAM19, GRIN2C, CNTD1, SOX1, KCTD1, BEND6, SAMD9L, HIPK2, RBBP9, ERAP2, EPCAM, COXFA4L2, CCDC122, SELL, USP5, LMNB1, BUB1, PPM1M, CALR, IRGC, CYBA, ARVCF, ELAPOR2, MUL1, CXCL16, FPR1, NR1I2, SCLT1, NUP98, PDLIM1, EGFL7, CLEC4E, NEU2, NEK7, ZNF117, TBXA2R, GSDMB, SLC22A9, CIMAP1D, NFX1, FBLIM1, UQCC2, H4C12, GNRH2, RNF19B, PLD3, UNC13D, MED6, IL4, MET, EML3, TIA1, ACTA2, CYB5D2, SI, BRSK1, SUCNR1, RNF130, IPCEF1, ARHGAP15, POLK, CLGN, SIX4, FABP6, ITPKC, SEPTIN9, HPGD, OAS3, NELFA, BPGM, FAM217B, ADAMTS1, MUC1, TRIM38, SERPINA3, CASP5, POLL, RFNG, STK10, PHF12, SERPINB9, COX4I2, H2BC15, CALML3, MRPL3, H2AC15, SSX3, VSTM2L, IL2, ZNF775, TRAF7, RASGEF1B, BAG3, ARFRP1, PYGO1, FBXL17, EFCAB12, ATG4C, GLDN, SASS6, ZNF800, HSPA6, CPEB2, TPPP3, LILRA4, KBTBD4, DEFB118, CELF5, MIS18A, OR4K17, L3MBTL3, MICAL2, PLPP2, AADAC, PLEKHN1, KARS1, SLC16A8, HOXA11, VN1R3, HNF4G, BATF2, DACH1, C8B, BAZ2B, LRRN3, AKAP3, NEURL3, PLIN5, COLEC10, SAMHD1, PCDHB16, CLEC1B, TMEM266, ZSCAN31, PPP6R1, MGMT, CRYGB, SRSF4, TTC21A, BMAL2, PIERCE2, MAP1S, MED12L, TMEM8B, NUBPL, YPEL4, ZAN, NLRC5, ZDHHC7, SMG7, ZC3H10, PLXNB1, FCGBP, PDZD8, GDPD5, SCN10A, MUC8, THSD7A, PCNX1, ADGRG7, FH, TMPRSS12, KIF1C, PEX10, H3C11, CFHR1, P2RX7, GABPB2, TXNDC15, SOX30, MAP1B, TMEM52, FUT5, SH2B2, OPN1MW, KCNH3, BARD1, NKX2-8, MROH7, MRGPRX4, RIC8B, LUZP1, GAPDHS, RNF14, CNTROB, TMEM81, GPNMB, CSNK1G3, ZNF675, TRIM5, FRK, ZNF382, PRB3, KHDC4, CHMP7, SLC26A4, NPM2, PDE10A, ZNF75A, ZBED2, UBLCP1, KCNMB1, MLLT1, GTF2A1, SCRT1, ABCA2, CCL8, CKMT1A, OLFML2A, ZNF653, ABHD13, FMN2, NFKB2, CBR4, COL23A1, ZFP28, CA5B, ITGB3BP, DCAF13, UTF1, CYP27A1, PYCR2, LRP10, CDC27, P2RY4, TNFAIP8, FASN, LCA5L, POP5, BTLA, PSEN1, CBR3, ANKRD22, RBM12B, SLC52A1, MT-ND6, ICA1L, ZBTB43, C8A, PMAIP1, TMEM229B, SIPA1L1, KRTAP13-3, SYNE1, CIT, EIF5A, NKAIN3, TBX19, ZNF135, PTPRG, PPM1F, PPP1R16A, GDF6, MEGF8, RAB33B, CCNA2, CHST1, RGCC, H4C4, SYNE4, ZDHHC8, RAPSN, RTF2, PSMA6, MSH3, EDDM3B, GOLGA6A, ZNF496, EFNA1, VWA7, CRLS1, CCDC50, CLDN9, SP3, PTGIR, TRPM1, ATP1A4, MRGPRE, ZNF175, EDA2R, KITLG, GPR146, HOXB13, CDHR5, CTIF, DTX3L, TFF2, SAA4, LRRC28, H1-4, OR5I1, PAICS, MATCAP2, VGLL4, ELF5, C4orf33, CD3E, PKIB, IL21, ACBD5, LHFPL1, PCYT1B, CRBN, TRIM10, ZNRF1, HSP90AA1, CXCR3, PRDM11, PANX1, HPCAL4, H4C6, VCL, ESRRB, CNDP2, PLK4, ALKBH4, HSPB2, BLOC1S6, CXCL13, FA2H, NKX2-5, TLR3, YY1, ATP7B, SLC34A3, MOXD1, ZFR2, YIPF7, TUT1, FOXN1, FREM3, ZNF319, ADGRL2, GH1, NDN, TXNRD3, IL2RG, N4BP1, B4GALNT2, LGALS9, NCAN, PRICKLE2, PLEC, ENSA, PRELP, CAND2, ITGB8, TCF15, C16orf78, LYPD2, EMCN, FAAH2, BACC1, AUNIP, LYZL2, PLEKHH1, DGKZ, RAP2C, VCX3A, IL25, IL17RC, VARS1, SLC22A11, MFAP3, METTL1, H4C8, H1-6, CDK19, H4C9, CTXN1, PNPLA7, SHBG, PRND, CTSC, ABCC8, RUNX1, CCNC, STRADB, PCDHGA5, PLXDC2, PANX2, SH2B3, NR2C2, GSDMD, CACNG2, NDUFV2, FFAR1, MDK, TOR2A, BAK1, TNS4, PAPOLB, ELK3, ART1, RGPD1, GPR82, CCDC24, AMOT, TFEC, DNAJB12, UGCG, UBE2H, CTTN, HS3ST3A1, MYOZ3, THEM5, DBN1, ZNF691, CDKN2AIP, CDC37L1, MXD3, XXYLT1, GLI4, ABL2, AK8, MTA1, RPL27A, SPPL2B, PROX1, GRIK4, LRP2BP, PTPN21, ACRBP, POSTN, GET3, NR1D2, ANKRD36B, INF2, TTC9B, ANO8, NSUN3, MAGEA6, CRLF2, STRIP2, SCGB3A1, KNSTRN, RIC8A, NDUFAF2, ADAM19, TMEM126B, TMEM107, ASCL2, IDE, TTLL5, TAF4B, PEX16, GHR, FBXO28, PHETA2, RPE65, BCL2L14, HS6ST1, PKD2L2, NAPEPLD, SLC6A15, RSPO3, TEKT1, MAP4K3, SHANK1, ACTN3, ZNF483, KMT5C, RASSF2, DAW1, ZNF367, TLR5, GFI1B, CCDC57, TSR1, RNASEH1, SLC26A1, ZNF85, ACMSD, ITGA2B, SLC66A2, SEMA3A, GCDH, TUBB1, TAS2R1, NHERF2, ROBO2, KCNQ3, ACR, COXFA4L3, TAAR2, WDFY1, TMEM254, TPTE2, ELOVL7, USP12, IFNA4, TMPRSS9, CDIPT, SERGEF, ZNF625, CLDN22, CBY2, CHCHD2, DPM3, CD80, NECAP2, PKN1, DYDC1, CCNB1IP1, PIAS1, CEBPA, DBNL, CHCHD6, KRTAP2-1, ELOA, P4HB, STAM2, RAB26, HOXC13, KBTBD12, MSTO1, OR2H1, POLH, CCL20, SHTN1, ERGIC3, SSUH2, RNF123, KDSR, SLC16A4, SECTM1, NECTIN2, GPRC5C, CRISPLD2, ASTL, CACNG5, ACRV1, HIBCH, TRIM7, ZBTB40, CGAS, C2, CRISP3, FARS2, CABP5, ZNF506, DNAAF6, GK, CHMP5, TMEM102, MED19, PPP2R1A, SVEP1, PRIM2, MME, LRRC8E, PABPC4, PRH2, PNLIPRP2, GAPT, VSIG2, LHB, ZNF708, LGR5, MRPL11, PTMA, OPTC, MRTO4, CWC15, ZNF490, VMP1, OR4N4, CXCR6, GIMAP5, GUCA1B, DYNLT3, KCNJ1, NXPE1, INTS2, SPINK7, B4GALT6, CYP4Z1, ENTREP3, MED22, DNAJC5B, KRTAP10-10, ZMYND10, RRP1B, EIF4E3, BTBD2, KCNV1, ARF3, ACTL8, GTF2H5, EXT2, TMEM40, CIMIP5, IFI35, TGFB3, SHISAL1, TMEFF2, PSG4, CPT1C, CDK5RAP2, FEZ1, EFHD1, CD37, MROH9, ZNF2, TOMM34, UNC5D, KLHL32, KCNJ5, SLC28A2, PSMD8, GRK7, LHFPL5, PLAC8, GJB1, AFF3, CCDC177, GAD2, SMS, CALCOCO2, CAND1, RAD54B, SRY, NOS3, CECR2, CTSL, NEXN, PWWP3B, GPR171, PADI2, LY6E, CD163, DSEL, IL15RA, TMEM68, RAB36, CTNNA2, TRIM21, HUS1B, WNT2, TAS2R42, RCBTB1, RASSF3, NSRP1, CLEC2L, NDC80, CREB5, ADGRB3, BAAT, GIMAP8, PRKAG3, ABHD12B, CHRM5, MYH1, ZNF563, ASIC3, CCDC110, PITPNM1, AGXT, RSAD2, SP100, FUNDC2, NPSA, LAMB4, TMPRSS4, IFIT2, CYB561, SIDT1, CYTH2, PAQR4, CCDC7, CTSW, PCP4L1, SLC36A1, KCND1, TFAP2D, SMPDL3B, GPR88, IQCF1, TENM2, MRPL44, OSGIN1, MGRN1, SLC7A14, SDHA, HDDC3, PSMA8, ABHD5, PCP2, KLRC2, TRMT44, CCDC9, GGT5, GH2, PLCZ1, DACT1, SEC24C, TNFRSF4, HBA2, SLFN11, TIFA, TGFBI, CEP126, NAPSA, CFAP107, RIN2, IL36G, SUSD3, CABP7, ASIC5, CCDC81, AMPD3, WNT4, FEZ2, CLEC4D, RPL10L, CEACAM5, LRIG2, JSRP1, GRM4, PROM1, GPR84, VDR, DNAAF19, BAZ1A, ASB16, CCDC88B, ZNF180, SLF2, PNPT1, MATN4, CIART, PRR14L, SYNE2, GRIN2A, TMEM161A, FNDC3B, CLK1, ALDH1B1, ABTB2, ABCC6, MAGEB1, DMBT1, PAH, JMY, GFPT2, EMILIN1, CSAG1, EHD1, SOX2, TM4SF20, GPR78, IL18R1, GPX6, PRDM1, KCNC2, SACK1F, SERPINB5, AGAP9, COPG2, FLOT1, ACOXL, ISLR2, PROP1, SOX17, CES5A, ITGB4, IL10RA, HSPB9, CASZ1, SULT1E1, PYCR1, PPP1R11, CXCL14, HSP90B1, OCA2, OR51B5, MEF2B, NDUFAF5, XPC, UBXN2A, GPR37L1, TSPAN12, MYT1L, TEKT3, GRK4, ATP2B1, SLCO6A1, PCDH20, UGT3A1, LPIN3, HCN1, PFKFB3, SRSF8, TPBG, ACAP1, C8orf34, NEUROD1, CDIN1, HCST, ANKRD53, ZNF552, LY6G5C, S100A7A, C1GALT1, ERI2, SCN1A, PRIMA1, STX7, VDAC2, IL2RA, PKN2, CELSR1, ANXA9, C10orf88, SEPTIN8, B4GALNT4, LGI4, GATA4, POLR2J2, LCP2, TMEM63B, UBR5, C20orf144, TCF7L2, RGPD2, GRM1, RIT2, SERPINB10, SPATA2, HDAC8, C1orf74, KCTD2, SLC18B1, SCARA3, CPA6, IQSEC2, TPPP2, TRAK2, IPO7, HRAS, ASB11, TNIP2, SOX18, ADPRS, WDR36, PRR5, LRRIQ1, CHMP2B, CEACAM8, RAPGEF6, CSTF2T, ORMDL3, IL15, XCL1, ZNF254, TRAPPC3L, GCM1, OCRL, PAX2, KRT34, H4C11, SRP14, DAGLA, NKX1-2, GSR, RTL9, ZNF577, FGF14, SLC25A2, TPT1, NABP1, MEP1A, VCP, MACROH2A1, DPEP3, GDF10, ARHGAP6, S100G, MOGAT3, ANKS3, NKAP, PABPC5, ITGA3, PCDHB5, GNB4, INHBE, PGF, HEXB, RRM2, ASPHD2, CAMTA1, MAP3K13, RAPGEF2, IL18BP, HUWE1, CD74, SPIN2B, LRTM1, ARSA, BCL11B, RGS6, RPLP1, AQP6, EVI5, MLIP, GNAQ, VCPIP1, MAP3K2, EIF2A, NKAPL, LRRC3B, NUDT8, LBH, MYO1G, ADAM18, SBK1, OR1S2, MDM4, CCDC83, DHRSX, SSBP4, HTR1B, SYT2, TRAM2, CCL17, OAS2, GAD1, TAC4, EVPL, ZBTB35, FLT3LG, MGAT3, ARHGDIA, FGD2, ALDH1L1, VPS41, DEPDC1B, H2AZ2, RAB11FIP4, WWOX, NUDT11, FAM124A, MMP16, ZNF219, EOGT, IDO1, PBX1, ADORA2A, NBL1, PCDHA8, SYNGAP1, RBMXL2, IFI44L, IDUA, PLOD2, CPB2, ZNF740, EFEMP1, PLAAT5, HOXA10, MEF2D, RIMBP2, SYMPK, MGLL, GOT1L1, DPPA3, KRTAP8-1, PTCD3, TLR7, NFE2L3, SHQ1, KRT38, FMO2, SLC35A2, PIM2, SH2B1, WDR91, SYNGR4, MAP4K4, PIK3C2B, TLCD1, CCR10, GMFB, ALPP, CCR2, SLC30A4, ECSCR, FAM167B, PTOV1, VAMP4, MDH1, USP22, ABHD12, SANBR, URI1, SDK1, ADAP2, MBD2, ZBED3, CD14, EHMT2, EDN1, PPP1R1B, POLR1E, CAMK2N2, CCL23, MKRN1, NKX6-1, VTI1A, TXNRD2, TRIM36, TFB1M, FOS, FRZB, TMEM145, MAGEC3, ETV1, ANAPC5, ANLN, SEMG1, HBD, SLC22A6, ANO5, TMEM47, HNRNPCL1, IL32, OAS1, MS4A5, TAOK2, MALT1, RPS10, TM6SF2, TLX2, VPS33B, DCST2, AURKB, BEST2, CSF2RB, CADM3, GPAA1, AP3M2, EGFL8, ZNF670, LHCGR, TTC39C, MAD2L1BP, CIMAP3, LMO4, KRTAP5-9, MAN1B1, ULK2, SLC9A8, UBE4A, SPOCK1, GUCA1C, EPSTI1, TMEM89, MTMR1, NOX1, WLS, SLC6A7, ANXA2R, CLCNKA, CREB3L3, TUSC2, GALR2, PDGFC, DEFB127, PTGER3, LRRC36, LHX1, GOLM1, ZNF282, PRRX1, LRRTM3, PLA2R1, TGM7, CCDC90B, SFMBT2, ITGA6, POU4F2, ACSBG1, PIP5K1C, MAVS, GRIN3B, TOM1, GBP7, SKIC8, SERPINB6, ARHGEF25, GNG13, FOXJ1, RGS17, OR12D3, MMD, SNX22, ZPLD1, KATNBL1, P2RX2, PBLD, CD1D, ZMAT3, MS4A12, NTPCR, TET1, HOXA7, GPN1, CXCL10, TOR3A, EVA1A, MCOLN2, PARP11, PCYT1A, PDCD5, SMCO4, SNAP29, SERPINI2, DIO1, TMEM38A, SRSF7, POU6F1, MORC3, RAB3C, HTR2A, NUMBL, LYSMD3, TRAPPC2B, ZNF267, PRR3, SLC25A31, MIOX, DEFB1, ANGPTL6, WFDC11, NPEPL1, RUSC1, NOL12, GRIK1, RPS9, FOXC2, ALG11, GPLD1, NNT, TDRD7, AVEN, LIPG, CCDC197, KIAA0408, GALNT9, PTK2B, FXYD6, VN1R2, NUDCD1, PPIE, MCF2L2, TBC1D1, FCGR2A, TSPAN10, PTGES2, PLA2G4D, FUCA1, ATCAY, THAP6, FAM43B, MED26, PCDHB11, ZBTB32, ANKRD44, LRRC41, POLR2A, YJU2, KCNA3, LZTS1, ATN1, SLC5A2, LARP7, PASD1, FOCAD, LIN28A, GOLGA8A, DNM3, HS3ST1, REEP1, EXOC3L1, PLEKHF1, AKR1C3, PRXL2C, SNX6, OPTN, OXSR1, IFNW1, FAM20A, PCDHGA12, RPL19, PSTPIP2, CPNE5, GTF3C4, RABGAP1L, CLPTM1, HMX2, BMS1, CCDC178, C10orf90, INTS11, CMKLR2, MLNR, MYO7B, PPM1K, TMEM117, SPDL1, MASTL, LILRB4, DENND4C, ABCB8, RAB11B, PURB, TRIOBP, CASD1, ITFG1, FUT2, BBS5, CFB, AASDH, DENND5A, PGK1, KMT2A, QRFPR, NUDC, TFR2, HCRTR1, GTF2I, GEMIN5, APOL6, STOM, ESF1, AGRN, TUBD1, SH3BP1, VNN1, EMC3, CMTM8, PALM, LCE3B, TRIB2, TTC14, SCML2, DYNLRB1, ZNF618, MFN1, TRIM29, SGCZ, CDK3, CES1, WFDC1, BPIFC, HOXB7, C8G, CNEP1R1, AK4, PIERCE1, KCTD8, SGMS1, CSN2, COL3A1, SH3RF1, CYRIA, SULT1A3, KCNJ2, CLDND2, TBC1D9, AMN1, PDZRN3, CYP20A1, STAT2, MT1X, DNAI4, EMP1, OSTM1, CLDND1, LMF2, ATP6V1C2, GPR37, HGD, SYT9, THEM6, OGN, MCOLN3, PPWD1, CCDC172, CSAG3, IL1R2, FOXRED2, NDUFS4, C1S, EDRF1, CDH20, TRIP10, MARK4, RCN1, EGLN1, DHRS9, ACOT4, SHISA4, MMP21, RNF167, APOBEC3B, RCC2, SPATS2L, VPS9D1, RUNDC3B, ZNF358, GARIN1B, SPSB4, KCNN4, KCNB1, KIAA1549L, TAB1, SERP1, TKFC, KCNH6, HCAR2, MTHFS, TGFB2, E2F7, FOXC1, CLDN19, MTHFD2L, SLC35G2, USP9Y, QSOX2, TMEM222, GJD4, CALN1, TNFRSF10D, KCNJ6, AQP9, KCTD4, SLC7A7, TAAR6, TXK, CCAR1, GPR52, EPOR, SDAD1, JAG1, ZPBP2, FAM114A1, NLRP8, CAVIN3, GIMAP4, F11, U2AF1L4, STAT1, GRAP2, YWHAE, MN1, TAFA1, PICALM, MIDEAS, SAMD1, PSORS1C1, RANBP17, CPA5, DSG1, SOCS2, C6orf120, ARID1B, OSGIN2, DNASE1, TRIM26, F5, CACNA1A, MLXIP, SLIT1, GPRIN2, HERC5, INSL3, CD274, CHRM3, TSEN34, FCRL4, KANK2, MAP3K5, PDZD9, ZC3H3, MUSTN1, TEKT4, TADA1, PRR15, SETD2, GP1BA, KRTAP1-3, MYLIP, CSF2, CHRNA1, RNF24, GK2, PITX2, CISH, WFDC10B, MSANTD3, TK1, VASH2, PCDH7, APOM, ERBB4, FRMD1, LIMK2, PPP4R3C, CCDC39, SLC38A5, GEM, TTN, PRDM13, RIPK2, JCHAIN, IL1A, MSTN, EPC2, CACFD1, SCGB2A1, KRTAP6-3, AMMECR1, SEPTIN3, CACNA1H, ALDH4A1, TFF1, CHST13, RPTN, ARSB, IL20RA, CIB2, PTPRK, KEL, KCNK2, C4B, CYP26A1, MRGPRX3, RBM43, IFI6, SLURP1, CAVIN2, RABL3, USP53, C5, SHD, PLN, RDH14, ARL5B, ADCY9, TSHZ2, CLDN15, MAP3K8, RBMS2, KLF14, ZSCAN1, XG, YIPF2, IFT22, PAK4, ARHGEF15, JRK, ST18, KRT2, OGDHL, SLC13A1, TMEM61, PSMC3IP, ZFP90, APLN, DMRTA1, P2RX1, CASP1, FAM187B, RAB29, IL36A, BRINP3, C1R, CABYR, CABCOCO1, RPF2, SBDS, ATF6B, THBS1, FARP1, PGLYRP4, CYP4X1, MAPKAPK3, EPB41L1, SAMD13, PCDHGB6, CACNB3, PLA2G6, BCAR1, SLC6A3, OSBPL7, HTN3, USP18, PFDN1, GTPBP2, VPREB3, SERPINA1, DHDDS, TRAPPC1, BANP, YEATS4, SRP72, AZI2, SETMAR, LILRA3, CYTH3, LRRC2, ASCC3, IL36RN, TBC1D24, RASSF5, LEPR, SYN3, ITIH4, CADM2, IRS4, DGCR6L, CCDC27, RHBG, KRT9, GOLT1A, TMEM123, BCAS3, ZNF654, DNTTIP2, NAA30, SYTL5, FILIP1, CHD7, NT5C3A, SMAD3, ZNF101, NRP1, RGN, BCKDHB, PXMP2, IGFBPL1, FAM90A10, MVP, MNT, MUSK, ALAS1, UMODL1, PRPF40B, ZNF114, BLVRA, MITF, ABCA8, MEX3C, TMC3, FBXO22, EIF2AK2, FFAR2, PTPN6, HAPLN3, H3C8, NPAS1, MYD88, DMP1, RIPK1, RGS7BP, TNFAIP6, TBX3, ST6GAL1, ZNF213, AQP4, DNAJC1, TNIP3, ZNF714, SPEM1, ZBTB7B, IFT80, EXOC6B, CDKN2A, APOE, GALNT4, RANBP2, PYY, CPA1, TASOR2, RPL22, DGKG, ATOSB, HMG20A, CDON, FKBP3, ARHGAP1, KCNIP3, CYP2C18, PRDM15, AFDN, CLDN12, PLA2G10, MTUS2, KRT15, CA10, OPRD1, C20orf141, ETV7, DGKB, ITGA1, AGPAT2, KLHL13, TAAR5, ACSS1, LGALS12, ZNF471, ANKRD2, PALM2AKAP2, PRSS36, CD3G, PMS2, RPS21, ARPC1B, CBX8, MYH14, AGXT2, PRR12, PIGZ, OR7A5, GPAT4, IL12RB2, RER1, CATSPERG, ERICH3, CNTFR, MMAA, HTR3C, LRR1, LRP3, RBPJL, APOH, TAF1A, KCNH1, NT5C1B, NANOS3, CACHD1, ZNF454, PLEK, CD209, GNAT2, HBA1, TRNT1, SCRT2, DENND10, ZFAND2A, SYNPO2, CKMT1B, CLEC4F, HPS1, GALR1, CAPN5, LAMA1, ZNF467, KRT78, PGM5, HMHB1, CREB3L1, EIF3F, ZNG1B, FRMD4B, DAPP1, RNF44, RALGAPA2, BCL2L13, CDKN1A, CSRP3, KIF22, SALL1, FRMPD3, HOXD4, EXD1, PCDHB14, ZC2HC1A, FADS2, MAB21L2, CCR3, ANOS1, PRR4, TRIM3, H3C2, PLS1, TBL3, FASTKD1, EPHB3, ORC3, CUL7, PI4K2B, CLEC1A, ICAM4, ZNF536, NTRK1, CALML4, ARID5A, KBTBD6, BPIFB4, NEGR1, SLC6A8, UTS2R, GAGE7, CYB5R2, S1PR3, GABRE, CFTR, SP8, C1QTNF1, FAM81A, HOXD8, ZCRB1, CELA2A, HDGFL3, MRPS33, ERH, FLVCR1, SLC30A6, PRRT2, DCLK3, ZNF627, SLITRK3, CAP2, DRD1, CCDC34, SLC44A3, WDR24, OR51B2, DAD1, OPA3, SELENON, ADH1C, KRTAP4-1, TMEM17, ALPL, LRP6, HAS2, PCSK2, OR6Y1, MCL1, C5AR2, NECAB3, PARP9, KRR1, TINAGL1, H2AC19, TIAM1, IZUMO1, IPO11, TAS2R7, BBLN, SPG21, NNAT, MBNL1, PKN3, CYP2W1, KCNJ15, OPN1LW, EED, H2AJ, SNCG, MOB1A, FZD4, IFNA8, CCHCR1, GPR155, NRXN2, H4C15, TACR2, BRIP1, ZDHHC6, NOP53, IGFBP3, SPO11, PRKG2, CKB, RTL3, NDUFA9, ANP32E, CRY2, PARVA, TGS1, PROKR1, ZNF473, FOXL1, CSRP2, RCC1, HSPA4L, UGGT2, ZNF341, PLD4, KRTAP5-8, COL8A1, KLHL26, DEFB104B, RTL8A, HNF1B, FOXF1, PHF21A, DNAJC6, TUBAL3, UGT1A8, H1-7, LSM11, USP2, SLC22A12, MS4A3, KDF1, OPRK1, ERN1, SLC36A2, FUT1, STX8, MNMIP1, JOSD2, GABRR1, FAM186B, KIF14, CIRBP, KRT27, NEUROD4, TRPC6, FLT1, SEC14L4, RHBDL1, RAB11FIP2, MAZ, CRB1, SIRPB1, MDH1B, WFDC3, LCE1B, SERPINA6, GAS7, TRIM58, TNIP1, COQ2, VN1R5, CEBPZ, IRF8, GNA12, FBXO2, PCSK7, VSTM4, NIBAN1, THAP8, PRM3, CBY1, THAP2, C1QB, MTERF1, ZSCAN32, SBSPON, COL21A1, PNMA6A, IGF2BP1, BMP6, FBXO34, GTF2B, SIPA1L2, RPE, GPR156, DORIP1, SCUBE3, GAMT, CD226, ADAR, C1GALT1C1, PRKAA2, NXPE4, CFAP70, SBNO2, ALPK2, ASPNAT, UBE2Q1, CLEC11A, HNRNPL, MARCHF7, FOXD3, ABCC9, GORASP1, SOD2, MATN3, PSG3, NDST2, OR6M1, PCDHB10, PRICKLE3, MOV10, GTF2E1, TRPC4AP, ILF3, SAR1B, GIMAP6, SLC16A2, MAGED4, SOFU1, TBC1D7, SYNPR, ANKRD9, APOBEC3A, ZBP1, TINF2, WNK3, UBXN4, MTUS1, TDO2, RBM15B, IMPA2, DRAM1, CSTL1, ZSWIM2, ADA, CPNE1, SH2D1A, CMTR1, DIXDC1, ALG10, OR8D2, VPS26B, C1orf115, GNS, GPR119, ZNF665, GRTP1, RDH5, SMC4, WDR62, FMO5, NCR2, ADH4, MPZL2, RNASEH2A, SEPTIN1, CDC6, SLC2A3, MMP14, CCDC124, BNIP3, FRS3, CEACAM1, SLC6A12, LRP4, PELI3, MRGPRX1, TLR9, ITPRID2, SNRPB, MSI1, KRT74, GCG, FGF6, DNAH3, MEIS3, MTNR1A, C3orf22, WRAP53, TSNAXIP1, SLC8A3, PGBD1, STRADA, PIP5K1B, LGALS7, ZNF107, SESN2, TRIM25, TREX1, ZNF169, GCH1, IPO13, DRC4, SCGB1A1, SLC25A36, RESP18, CC2D2B, MGP, PRSS33, TAS2R60, IMPA1, RPL5, SNX10, ATP6V0D2, RPL14, SLC22A23, ATP2A2, C14orf39, ACOT8, F3, MEOX2, PLVAP, AP3B2, APOBEC3D, NLE1, FBXL18, TNFSF13B, VCAN, WDR13, EFTUD2, CD38, CYP4F8, JADE2, MXI1, SLCO1B3-SLCO1B7, SLC7A13, HSD11B2, IGF2BP3, CMTM2, MYRF, PLCB2, ARPC5L, CDKN2B, ADA2, DSG4, RNASEH2B, AGBL4, HAVCR2, TRIM60, FBXO17, MYOD1, GOPC, NANOGP8, CATSPERD, RBL2, SFT2D3, PGA3, CLXN, CSMD3, RBFOX2, OR10T2, NPHS1, PARP10, SORCS1, ZBTB11, PIK3C2G, SCAMP1, P2RY14, XRN1, IL1RAP, OR1C1, MEDAG, EPDR1, SUV39H2, WDTC1, FSCN1, POFUT1, LDLRAP1, IRF3, CAV2, APOOL, SCNN1B, TRIM9, PKD1L1, MRGPRF, TTC6, TRUB1, LMX1A, CSRP1, ERMN, AIM2, RPL6, C7orf33, MED7, TSACC, KIF13B, TBATA, MPIG6B, GPR25, HBP1, DLL1, SEPTIN7, RNASET2, HSPA1L, USE1, SLC12A9, SEMA4F, NYX, UPP1
